Gene lists read by software from the paper's tables and supplementary files (Rummagene). Names were converted to human gene symbols, whatever the organism studied; row order is not kept.

Genes (11): ZMYM1, PI4KB, OLIG1, NDST2, PPA2, ZNF780A, RNF40, SFR1, SLC35A1, BEND3, PSMG2
Column: 12967_2024_Article_4928.nxml-Table_3-ID

Paper: PMC11057084
